Paper: PMC6208748
Gene lists read by software from the paper's tables and supplementary files (Rummagene). Names were converted to human gene symbols, whatever the organism studied; row order is not kept.

Column: 12975_2018_Article_609.nxml--Protein_symbol
Caption: Table **3**  Functional summary of the differentially abundant proteins (FDR < 0.20) identified by MRM-MS and ELISASELEAPOC1CNN1F12CLUCRPIGF1C4BPON1F2PLGPROS1PON3PROCSERPINC1PROZF5APODF11IGFBP3SELLSERPING1SERPINA5IL6S100A12FABP3NPR1
Genes (27): APOC1 APOD C4B CLU CNN1 CRP F11 F12 F2 F5 FABP3 IGF1 IGFBP3 IL6 NPR1 PLG PON1 PON3 PROC PROS1 PROZ S100A12 SELE SELL SERPINA5 SERPINC1 SERPING1
